Paper: PMC12614742 (part 2 of 3)
Gene lists read by software from the paper's tables and supplementary files (Rummagene). Names were converted to human gene symbols, whatever the organism studied; row order is not kept.

Column: NIHMS2112495-supplement-MMC2.xlsx-S7-Unnamed_13
Genes (1581): THAP3, ZNF71, WARS2, HLA-C, H4C8, SLC2A4, VAT1, UBE2R2, PMF1, CARF, YEATS4, PLEKHH1, CABLES1, RAD52, NUDCD3, HOMEZ, ARNT, RTN4RL2, SRGAP3, IL23A, MALRD1, POMZP3, ZNF749, C3orf18, DFFA, SEMA4G, PGD, MEF2D, LIMK1, GOSR2, RPP25, CCDC92, RAB7A, TMEM8B, ZDHHC24, MIER1, ACVR2A, CIAO3, MICAL1, NCF1, DDX25, TPH1, EGF, MAP2K6, ELP5, TSEN54, EIF4EBP3, MFAP2, ZKSCAN8, SLC2A4RG, FTO, PPP1R3A, DNAJC11, TMED10, SERPINC1, MRPL38, ZP3, RPS6, RPL4, UBXN1, TPRA1, IMMT, TCEA2, AP3B1, NPEPPS, HYAL1, MGAT3, NMT1, HOXB6, AS3MT, MMRN1, SHANK3, NBN, VPS13A, HMGXB3, VKORC1, RHBDL1, KAT8, UBXN2A, PCDH17, USP39, OSCP1, SPIRE1, NUSAP1, CFAP68, BCR, PARP12, MACF1, SPX, THUMPD3, TRIP4, COG4, MGMT, NUBP1, BNIPL, KLHL27, MECR, COMMD7, RRBP1, KDM5A, HLA-DMB, DPYSL4, PFKFB2, DRC3, KLRK1, ANGPTL2, CYBRD1, L3MBTL3, HSPA4, DNAJC13, COX14, HLA-DQB2, MED6, LITAF, UQCC1, AKT2, ADH1B, GPBP1L1, MAPKAPK5, TRUB1, AMH, TRMT61B, PSEN1, GNA11, PFDN1, ACAP3, ATP13A2, AKTIP, UBE2L3, TPSB2, NTN5, ZNF251, JAML, DLST, ARHGEF25, TYW5, PLCB1, GGNBP2, FBXO22, SLC2A11, MRPS35, CTSF, SPC25, ARPC2, UBAP2, ZSCAN26, UBA7, LTBR, MPP2, COPZ2, MAPKBP1, DNAAF10, PROCR, PLCXD2, WDR6, EXOSC6, LRRC45, MAP1B, ATXN3, GCK, SLC35E2B, LMF1, PLCB2, FNDC9, SCAI, LTBP3, RMI1, CEP57, PRKCE, RPRD2, GSK3B, FOXN2, LRRC69, ENDOG, FRAT2, NPIPA1, DIP2B, TAPBP, HHIPL1, PMM1, IPO11, APOL6, EPB41L5, TAF6, GDPD3, ENTR1, TRPM7, ACOT4, MAMSTR, WHR1, SIX6, HPN, PBRM1, VEGFC, RPS6KB1, CCDC200, GLS, BCL7B, PDCD6, NOTUM, CYP21A2, REEP5, SNRPC, STRC, DEF6, TMEM129, PSMG1, GRINA, DHRS1, CTDNEP1, SSPN, TOM1, PLA2G4B, SYNCRIP, DDX51, NR1H3, QRICH1, LAPTM5, ORC4, AFG2A, BCAR3, TLCD3B, MYEOV, GBA1, C8orf58, DNMT3B, CCDC171, CLEC18A, MMP16, C4BPB, STYXL1, PLXDC2, ZZEF1, POC1B, CACUL1, PIGW, SPIRE2, CBFB, ABHD8, DDX17, SYN2, EIF3C, CERT1, USP34, CNTN2, INO80E, CNPY3, RFTN2, CENPE, DDHD2, DGKQ, RMDN3, COQ3, CCDC158, ATRAID, POLR2L, ZBTB46, PRIM1, NEK4, FKRP, LAT, DALRD3, KRTAP5-9, SMIM19, KCNJ12, SEC31B, CYP1A1, KYAT3, NEIL1, NUP85, TIMM8B, SMARCAD1, USP14, LIME1, EDEM2, GRAMD1A, ZNF585B, LIG3, NOSTRIN, LATS1, FADS1, TMEM116, CAND2, EXOSC1, AAK1, AKR1C2, NUCKS1, EIF2AK4, SUOX, DNASE2, EIF2B2, AHRR, HACE1, MDK, STRADB, NPIPA5, ZFP1, LRATD2, RARS2, NOC3L, SENP7, FOLH1, GPX1, ST3GAL5, TIMCC, TTC28, CDC42BPA, TIGD7, HMGCR, IRF5, CREB3, PPP1R13B, ZNF839, TEX14, FAM174B, TACC3, PRPF6, FBLIM1, TAF9, MRPS21, DDAH2, MYRF, EIF6, STK38L, XKR9, KIF1B, ARHGEF19, TRABD, INKA2, ACTR3C, SACS, ZZZ3, MVK, LTA, ODF2, POFUT4, EXOC4, IRX1, EFCAB8, PRKD2, TAF11, FNTA, GATM, PIDD1, RETREG3, RIMKLB, CALCRL, H1-7, BMP7, RFC1, ZCRB1, PDIA2, DUS2, PGP, CERS5, MAST4, APOBEC2, DLG5, HEBP2, LACTB, AFF1, ALOX5, CEP68, AP5B1, TRIM74, HLA-DQA2, CGREF1, ZNF10, POP5, UBE2I, AHSA1, BAG5, DHRS11, BEGAIN, NFATC3, OGDH, SPATS2, TAL1, SPPL3, AHI1, FTCDNL1, CDC16, RNF130, SLC23A3, NUDT6, FCGR2A, XPO5, TMEM60, HARS2, PNMT, TM4SF19, CENPX, CORO1C, MARCHF2, CTNNA1, RASSF1, SEC16B, SPTAN1, SKIC2, GSDMA, APLNR, PLS1, PLTP, ZNF507, OCIAD1, RHOA, CYTH1, ETAA1, WDR55, NADSYN1, COQ5, HLA-DRA, SCAPER, UBE2Z, GPER1, KHK, GALNT2, MYO5C, AFF3, AKR1B10, CNOT9, FAM124B, OPRL1, GPR155, C19orf47, FNBP1L, POLI, GSTM1, SNX31, HSD17B1, ZFP30, COX4I2, TMEM145, TRIM37, ADRA2B, RGS11, NDUFA6, ATP5F1D, BORCS5, B3GALT4, CCDC116, ENTPD3, ZMIZ2, TMEM102, TPM2, ABCC8, LSM14B, PCNX1, SRP54, FADS2, MED8, CTSH, ABO, DXO, HOXC10, ASCL1, RCBTB1, SLC1A5, GNA12, GUCY1A1, TPPP3, PRRT1, PIGU, TMEM161A, TAP2, MORF4L1, MED19, PDPR, PEPD, LAMC1, GIN1, LRRC37A2, KMT5A, PGAP3, C1QTNF4, ZFAND2A, POFUT3, SLC75A1, AMHR2, KDSR, GABBR1, NEIL2, UPF3A, RIT1, SMCR8, ANXA5, GCDH, ERI1, MRPL55, TMEM165, CELSR2, ARHGEF40, DNAJC4, IST1, HSD17B11, NUP160, KLC2, IDI2, NANOS1, EYA3, PELP1, PPFIA2, ABCG4, RP1L1, MAP3K3, FGF2, ARHGEF18, FAM149B1, IHO1, C12orf43, GSAP, ATF1, HOXD4, PYCR1, PENK, CHMP2A, FGFR1, DPYSL5, YLPM1, AFG2B, UPK3A, MAGI3, ZSWIM7, PLA2G15, SPDYE5, PCK2, TBX2, WBP11, CENPV, YIF1A, CD320, FUT8, CPNE1, CFAP70, PILRA, WDFY2, PRR13, MYO19, ZNF17, FGD5, TUBA1B, BAIAP2L2, KLHL17, PREX1, ADH5, ENTPD6, SPATA7, CNN2, TIE1, PPM1J, GNB2, SULT1A2, ACSS2, SAE1, DENND1A, MDH2, MAP4K4, ZMAT2, HTT, SPG7, SERINC1, LAMB1, EIF2S1, ATP5MC1, ADK, HMGN3, STAB1, WASHC3, H2BC5, LYSMD1, MCC, AGPAT5, TNFRSF10C, DDX27, HLA-A, RAC1, VAMP8, CDC42SE1, ADORA2B, TMEM81, USP24, PABPC4, PLEKHN1, CLDN23, MED29, PHF20, DUSP7, XCR1, PRRC2A, CDK11A, LRRC61, YTHDC2, TAB1, FHIP1A, PTGES3, EIF4G3, AKIRIN1, RPL13, ZNF584, CDK5RAP3, LACTB2, FBF1, AGAP5, TRIOBP, GID8, PGS1, PDE11A, CENPU, SLC35D1, EYA1, LMX1B, TDRD1, CDC25A, HLA-DQA1, DPY19L1, SLC16A3, UVSSA, C1GALT1, PSMA6, ADCY4, ATG16L2, ANGEL1, GBE1, CWF19L2, SLC7A6, RELT, C6orf163, HLA-DQB1, ITGA1, MSH6, PSMD6, MICA, HAUS8, SSC5D, DEGS1, SLC5A6, GPIHBP1, COA8, SYCE2, BAMBI, BRD3, XRCC6, DNAJC16, KIF5B, CPXM1, FGFRL1, STARD10, THAP9, OCEL1, PAGR1, KLF1, CCDC57, TPSD1, SEPTIN9, PLEKHA1, ADRB1, VSTM4, RBM6, NCKIPSD, FRK, TEX9, SLC26A6, CWF19L1, HSD3B7, ZBTB1, AMPD1, F2, PDXDC1, PEX6, CALML4, HPR, PRICKLE4, LILRB2, YOD1, MRPL43, TRIP11, KDM2B, TADA2A, MXRA8, DGCR2, TMEM167B, FEN1, XPO7, IFT81, CABLES2, FGR, PIGV, GGT7, AP3S2, ZRANB1, CTSB, PDE5A, WNT8B, TXNDC17, SH3YL1, BPTF, RELA, ZNF436, SLC9D1, USP37, CHAF1A, EXOG, PAXX, CYB561D1, DAGLB, SETD1A, MAPKAPK3, CDIP1, CPNE8, SIRT3, NDFIP1, DEXI, SGF29, ABCC5, KPNA4, CLDN7, PPP1R1C, HES4, NUDT2, SLC44A2, RPAP1, CARNS1, BORCS7, VPS16, CCDC32, PDE4C, AKR1A1, C16orf96, ADH1A, BDH2, EFCAB5, ADAM17, DMTN, ZNF470, FBXL22, C11orf24, RABGAP1L, SPAG7, RAD17, SYNRG, MIF, RSRC2, FDFT1, SSRP1, MS4A2, SHKBP1, NDUFA2, RGS19, ATPAF2, PRKAB1, CALM2, CTNNAL1, HEATR3, WDR75, ZNF385B, HIBADH, RGP1, TMEM50A, SH3PXD2B, GSDMB, PCNT, ATG16L1, ALPK3, LIPJ, TCF19, CPLANE2, USP33, HERPUD2, KCNH4, TMEM204, TMEM184A, PIH1D1, ERICH4, SCAMP5, DET1, SLC25A22, CRAT, NARS2, STBD1, IK, DCAF16, CPXM2, CLNS1A, SAXO1, ANKRD44, BRWD1, MAP1LC3A, BAHD1, ITPK1, LRCH1, MYO9B, RAB22A, CDKN2C, ZSCAN31, LUZP1, OR51E1, ITGB6, SLC22A4, ALMS1, CENPH, MON1B, IZUMO1, USP4, IRF1, C4B, SSBP4, FAM114A2, NAA60, ATP6V0A2, HERC4, CALR, MCMBP, INTS4, GABARAP, SOAT2, IFT38, LMBR1L, TMEM150A, ZNF236, PDE3A, TNFAIP6, RIC8B, SLC22A5, AGT, NDUFAF1, ICA1L, CACNG1, ATP6V0D1, PRR15L, ANKRD36C, CCNE1, RTEL1, YWHAB, CYP2R1, ALDH16A1, SP1, SLC66A3, CNP, SLC4A1AP, HAGHL, HRCT1, PPM1A, ABCB4, SAAL1, CLOCK, PIK3R1, AARS1, SRA1, PLD3, PPHLN1, TSEN2, VTI1B, NMB, NOP58, FAM234A, BEND6, LRRFIP2, OLA1, ACYP2, TGFB1, SGSM1, RARRES2, ANAPC5, ZNF517, TCF21, DCXR, PCBD1, PLEKHO2, PFDN6, RAD9B, GTF2I, KANSL2, BBS2, PLCL1, WWP1, PRADC1, ZFP91, SNX13, PYGB, PHACTR4, METTL25B, EPN2, UPB1, FNBP4, HOXC5, PHIP, TTC19, JMJD8, ZNF322, WDR91, MSANTD1, PTPN11, ITPKA, CYRIB, RIOK3, PTTG1IP, DLAT, TFPI, TMEM52, C2orf42, C16orf86, RPN2, TMED6, CALML6, CBY1, LDLRAP1, ZNF667, SLC15A2, CRCP, RPS26, TRAK2, NUDT13, NRG4, XPNPEP3, IRAK1BP1, PRMT6, ZAP70, ZNF644, CEP192, DYNC1I2, NUPR2, OSBP2, INHBB, PPM1M, ZNF235, DHX30, RAC3, ISYNA1, GBA2, HDHD3, WASHC2C, SEC23IP, ZDHHC6, DIP2A, MAPRE3, CABIN1, ZFAND4, NSA2, ZNF266, RAB5C, YPEL4, GRM2, ZC3H7B, GAK, RHD, ARHGAP1, SMAD3, PNPT1, GPAT2, LXN, SLC6A13, PRUNE1, GIMAP7, USP35, ROGDI, TRIM65, CBL, TOP3A, GOLGB1, GNMT, ECM2, FANCA, BIN3, THOC5, TTC12, DDX39B, CIAO1, AMPD3, ZNF100, ATP5MK, MAP3K10, ACTN3, MDM4, MOGS, FRYL, DDX56, TUBG2, NUS1, PCMT1, SKOR1, ANKRD65, RPL8, MRPS16, LIPA, CCHCR1, TCP11, ZSCAN12, TMEM150C, APOB, CRHR1, CNIH4, ZMYND12, KBTBD4, FEZ2, SEMA6C, NFS1, HLA-DRB5, IRX3, SLC25A29, ARL17B, RNF5, BRD3OS, FRS2, MRPL10, TOB2, TSC2, NME6, ZC3H13, TSNAXIP1, SESN1, APEH, ALDH8A1, FGF17, KLF5, DOC2A, MTCH2, RAB5B, PGBD1, NEFH, ERAL1, SLC25A15, ARHGAP19, TIPARP, FARSA, TLCD5, ADGRE2, RGL3, CCDC142, EPM2AIP1, RETREG2, PRG2, SGTA, CEP76, RAB2A, LPIN3, CD40, MARK3, CNTNAP1, ZNF589, CSK, ABCA8, NT5C3B, KANK2, YARS1, RHCE, ASPSCR1, GSTM3, NUDT14, ACVR1B, TEX10, FCER2, ZNF76, SMPD2, DYNC1LI2, FCF1, IPPK, RPL7L1, PANX1, GSS, ITIH4, ZNF200, RPAIN, TNPO1, IMMP1L, CCDC77, JAZF1, NLRC3, LCAT, PLEKHM1, SND1, ASCC2, ZDHHC19, SHF, SLC39A13, RPS17, SLC28A2, GIGYF1, ZCCHC4, PPIP5K2, DHX36, SNAPC4, HLA-DRB1, IQCN, MED24, LYZ, TP53BP2, EHD4, BEND7, SPDYE2, EXOSC5, RFFL, VWA2, NEU3, CENPS, C20orf203, DENND4C, PPP1CB, POLK, RNF10, MRTFA, FABP2, HMOX2, ULK3, GMPS, SELENOI, PDLIM4, ZNF491, STX4, NUP210, CCDC66, ADGRL4, INKA1, SLC25A37, SLIT1, RFT1, TARS2, GRIA1, WAC, CDC26, TSPAN9, SIDT2, NEURL2, NKX3-1, FUBP1, UMPS, SLC41A1, COL6A2, ZNF248, ANKRD54, RAD9A, ZBTB38, PRKAR2A, SH2B3, FCGR2C, TRIM66, KHNYN, RAPSN, ASAP3, TIMP4, MKRN2OS, ANXA7, PSMB8, TTI2, FURIN, ZNF148, KATNA1, FILIP1, RBL2, MXRA7, MANF, CLIC1, SKA2, B3GNT8, CRELD1, PPP2R1B, PCGF3, ALG10, CCDC61, ERGIC2, TMC4, GPRC5C, WASF3, DISP2, TMED5, HEMK1, RABGAP1, METRN, RILPL1, STEAP1B, MAPK15, NPC2, SGCB, APOC1, LARP1B, M6PR, REPIN1, SLC25A24, TSKU, CD300LG, PPDPF, PPP2R3C, STX1B, ANKRD26, TGOLN2, MEI1, CFAP61, NUDC, FGF7, HAUS6, AGPAT1, ARHGDIG, OGN, FAM228A, HOXD9, CSF1, DNAJA3, NAT14, SPATA33, C10orf88, CCAR2, ZNG1A, CBLN3, PDCD5, LST1, SRP19, AXL, ADGRG6, FABP1, WARS1, ZNF471, STAT3, ARLN, ABLIM3, CHMP3, STAM2, NME9, SULT1C2, CCT6A, TP53I13, MRPS7, NT5C, WBP4, SOX8, NOXRED1, CDK5RAP1, C4A, LBHD1, PISD, PHC1, TMEM258, NAGLU, YKT6, KIAA1586, CCDC127, TRIP12, C3orf38, ARFGAP3, IGFBP3, OR51E2, MMP24OS, DNAAF9, ASAH2B, FASN, FN3KRP, PLA2G6, DCAKD, VPS29, KCNIP2, GIMAP1, PRR16, ZNF554, PAPLN, MTFP1, VPS11, DDT, ADAMTSL1, ATP8B3, LAYN, SEC23A, CPTP, BID, TMCO6, H3C10, FGFBP3, MTFR1L, ACAT1, CTNNB1, STK33, MAK16, CINP, THBS3, NT5C3A, ERN1, CDYL2, SS18L1, RHOC, XRCC3, ANKRD9, TMCC2, GOLGA4, RRP12, CBX1, RGS9BP, FUZ, PDCD6IP, ADH1C, ILRUN, ZNF821, CBFA2T2, CTC1, NMI, CEP43, ZNF276, SLC67A1, ACP2, ARL17A, RMI2, MYLK2, PAX8, EML3, RBM43, RNF215, UQCC3, KNTC1, NINL, C14orf39, SLC2A12, SUSD2, PRPF4, UCN2, SIK3, ECD, MST1R, FAM219B, CYTIP, DLG4, PROCA1, LOX, DUOX1, MTAP, HAX1, ZDHHC5, RMDN1, TMEM106B, MRAS, MKRN2, ZNF786, PCCB, SLC39A10, CCND2, GP1BA, SMYD3, TPD52, MLH1, NBPF3, NSG2, SETD9, SEC16A, ABHD5, KCNJ2, SPPL2A, SLC30A4, GTF2IRD2, TRAF1, YPEL3, GPR137B, CEBPG, AMT, NF1, ATP2A3, PATJ, DOCK5, ZNF165, GINM1, SMIM17, TCEA3, GAB2, HSPB9, ARAP2, SLC33A1, NTHL1, MTMR2, HOXB3, CLPTM1, PSRC1, C1QBP, PLEC, TPCN2, RPS6KA5, PIGL, YWHAZ, NNT, MPND, SDCCAG8, ST3GAL4, HMBS, PSMD5, NUDT9, HIF1AN, TM6SF1, MCF2L, MASTL, UBE2E3, TLCD1, LMAN2, GALNT4, ARL14EP, ARPC3, DUSP14, TCTA, MAPK10, HOXC8, CYP2D7, CYB5D2, DDRGK1, UBE2D3, GUSB, PITX3, ATP5IF1, TMEM225B, CCDC93, GPN1, MPHOSPH9, EPHA2, ALG10B, RAD51C, HLA-DMA, MAPT, AP3M1, HTR4, TAP1, HM13, MED23, DDB2, CATSPER2, LMO1, MXD3, SERPINF2, PDHB, ALAD, LBH, NPAT, TMED4, CELF1, SUGP1, SLC68A1, HGFAC, TMEM216, AURKAIP1, EPM2A, KANSL1, CROCC, NICN1, SMC4, TRIM8, GSTM2, DNLZ, PSORS1C1, NEGR1, CAD, SLC35G6, HOXB4, NMRAL1, SCAMP3, ZSCAN29, LRRC8C, NT5DC1, THOC7, RSF1, IGHMBP2, YWHAH, CEBPA, NDUFS1, VEGFB, PTPN12, SREBF1, LYLDT1, KCTD9, ANAPC7, SNX19, UBE3C, ERAP1, ASB16, PTPN22, BRICD5, THOP1, CLN6, ZNF605, HOMER2, TAF4, FNDC5, DNAJC24, B3GAT1, FOXD3, RMC1, ZNF738, IP6K2, NBEAL2, TOM1L2, SLC5A11, ANAPC4, SHMT1, GGCX, KGD4, EEF1AKMT1, TMBIM1, CDC123, LY6G5B, MTOR, DMAC2, ID4, NPC1, PRDM5, PM20D1, LDHAL6B, MRPS14, ADAM10, SWAP70, MAP3K11, NT5E, TRIM27, RECQL5, CLCNKA, HLA-G, WDR1, SEC11A, OMD, NDUFAF3, ZNF586, SYPL2, MADD, TMEM127, REST, RPS18, IPO8, TMEM87B, INTS11, PELO, WNT6, TOMM7, CD164, NELFE, ZNF638, ZNF34, SUCLA2, BBS1, PCMTD2, DYNLT5, SCARB1, BLTP3A, P2RX3, ZFP82, GNL3, CYB561D2, WFS1, LMAN1, GPX4, STAT4, N4BP2L2, DDTL, SMDT1, NFATC1, ZNF835, CAMK1D, PITX1, HSPB7, AAMDC, SMARCD2, PGRMC2, FAM76B, HSD17B12, JAK2, GAPVD1, VAMP5, DARS1, MAN2C1, RGS14, SCAP, CBX8, ARG2, EFEMP2, MTIF3, SMARCAL1, MAU2, SEMA3C, MAX, HSPA1A, MAPK3, SP5, S1PR3, ABCB9, SNX24, APOM, CDK10, SUPT3H, SIRAL2, EEPD1, RNF141, ANK1, ADO, GFM1

Column: NIHMS2112495-supplement-MMC2.xlsx-S7-Unnamed_14
Genes (1584): TPRA1, PNPT1, GIN1, MRPS14, KLHL17, GOLGA4, SLC2A4RG, CCDC61, PARP12, ALOX5, PEX6, PGD, LDLRAP1, PAGR1, WARS1, SLC33A1, EGF, ZNF585B, AGPAT5, ATP6V0D1, EML3, ADGRL4, GATM, FOXD3, AKR1A1, KATNA1, PRICKLE4, NINL, STBD1, MRPL10, AFF1, NEIL1, ALDH16A1, ENTPD6, LTA, MAPKAPK3, CAD, SMC4, TUBA1B, UBE2R2, TTC12, POFUT3, KMT5A, MEI1, KIF5B, DDRGK1, ADK, LMO1, ZNF34, ERGIC2, MRPS7, ARHGAP1, HERPUD2, TEX10, VTI1B, IPO11, YOD1, MRPL43, FADS2, CNN2, PIGU, HLA-G, TOM1, SYCE2, FCF1, CBY1, ARAP2, ANAPC7, TAF6, CREB3, AGPAT1, GPN1, MRPL55, KDSR, AFF3, WAC, C1QBP, USP39, YEATS4, USP33, INO80E, VSTM4, ABCA8, CCDC116, SSRP1, TRIM66, RPAP1, ZNF10, ZNF638, UBE3C, SLC16A3, NOTUM, PRKAB1, UBXN1, TEX14, SMDT1, RBL2, RMDN1, DOC2A, RAD17, ST3GAL5, PFDN6, SMARCAL1, ARHGEF18, SLC41A1, SLC23A3, AARS1, CARNS1, TMEM81, PCNX1, IMMP1L, PGRMC2, GRM2, FNDC9, SRGAP3, ZFP91, STX4, RAD9A, M6PR, SLC1A5, STRADB, ATPAF2, DDTL, ZBTB1, CELF1, CENPE, PPIP5K2, CTDNEP1, HMBS, ZRANB1, MAK16, KCNJ2, ABCG4, DNAAF10, REST, NSA2, GSDMB, CALML6, OGDH, AFG2B, SS18L1, APOBEC2, KLC2, ANKRD9, MED6, EIF3C, ARHGEF40, USP37, FOLH1, PCNT, MADD, CCDC171, TMEM116, RNF5, FOXN2, DOCK5, NOSTRIN, RBM43, GSDMA, WASF3, STYXL1, GTF2IRD2, PDLIM4, NUP210, TMC4, KLF5, COQ5, TARS2, SIRAL2, SPDYE2, FAM149B1, SLC39A10, FEZ2, CENPV, INKA2, GGT7, HIF1AN, PFDN1, HDHD3, KANSL2, SESN1, EHD4, DDAH2, RPS6, CD300LG, EPB41L5, ZNF76, GALNT2, FGFR1, CLIC1, SNAPC4, MAPRE3, FNTA, UBE2D3, RELA, GIMAP1, C4A, SLC15A2, TFPI, ZNF586, PYCR1, ARHGEF25, SLIT1, ZNF251, IZUMO1, KCNIP2, KIF1B, PPM1A, GGCX, CLNS1A, NUP160, NELFE, LRRC61, FRK, SSC5D, TAPBP, SMPD2, MAP3K11, PLEKHH1, DMAC2, CIAO1, GCDH, F2, PRADC1, CDC25A, ZNF786, TMEM225B, HLA-DMB, RMC1, ST3GAL4, SRA1, ADO, HPN, LACTB, BRWD1, LY6G5B, PRMT6, POP5, GPR155, CCNE1, PBRM1, TMEM204, PANX1, AP3S2, ZDHHC24, CLDN7, THUMPD3, ZNF667, IST1, KPNA4, LOC124902694, APOB, MAPK3, FGF17, COMMD7, SLC67A1, RPAIN, NFS1, FURIN, HMGN3, MOGS, CRELD1, FN3KRP, LMX1B, DNAJC16, GID8, CWF19L2, C16orf96, DDX39B, TNFRSF10C, PRRT1, DDT, PDCD6IP, RIMKLB, CYTIP, PNMT, CPXM2, SKOR1, APLNR, TMEM60, C4BPB, CABIN1, RFTN2, NMRAL1, NR1H3, ZMAT2, SH2B3, LITAF, DPYSL5, DXO, PGP, DHX36, PDE11A, MTCH2, FDFT1, CCDC32, ACAP3, ERN1, ERI1, LRRC69, YWHAB, NKX3-1, SCAP, WDR6, LAPTM5, ECD, CLOCK, MAPK10, PSMD5, MED8, SKIC2, CEP57, MYO9B, ZAP70, PRPF4, LST1, DDX56, PCGF3, ARL14EP, IRAK1BP1, RAD52, MSANTD1, TMEM50A, BAHD1, SLC4A1AP, IL23A, MXRA7, PRKD2, PRKAR2A, ZNF148, THOC7, COX4I2, STAB1, POC1B, IHO1, EPM2A, HERC4, NT5E, SLC35E2B, METTL25B, DCAKD, CHAF1A, OPRL1, PSMB8, WDR55, ARL17B, AS3MT, RPS6KB1, TP53BP2, ACTN3, ZNF71, TPPP3, ZSCAN29, CTSF, HSD17B1, RHOA, GTF2I, DPY19L1, ZDHHC5, UVSSA, ZSCAN31, MIER1, WFS1, MPP2, HM13, PRKCE, ZP3, MAPKBP1, INHBB, KLF1, VPS29, CACUL1, NUDCD3, FAM228A, PRUNE1, ARLN, NPC2, MTFR1L, AKR1B10, BCR, IFT38, RGS9BP, GIGYF1, LILRB2, FABP2, PCMTD2, CDYL2, CCDC127, PELO, REEP5, SMAD3, PAX8, CDK10, TRIP11, MMRN1, UMPS, PLS1, OCIAD1, KDM2B, THBS3, KDM5A, BEND6, AURKAIP1, STRC, ARHGDIG, YIF1A, OSBP2, IFT81, ZZZ3, CDKN2C, JMJD8, ETAA1, SCARB1, HRCT1, HLA-A, VPS13A, AKR1C2, SH3YL1, ATG16L2, HEATR3, CRHR1, HAUS6, NOP58, C4B, ATP5F1D, FAM237B, CYP1A1, HMOX2, ANKRD26, ITGA1, IRX3, WBP11, MS4A2, DNAJC4, TMEM87B, HLA-C, HPR, ACSS2, ANKRD54, SLC7A6, SLC5A6, STX1B, PIGV, FBF1, SLC2A12, ZNF749, LIMK1, MAP3K3, ASCC2, NCKIPSD, TCP11, CCDC57, EXOC4, CD320, RIC8B, NOXRED1, CCHCR1, GPER1, PSMA6, PDE3A, PPM1M, OMD, GLS, RMI2, TRIM8, ZNF436, LRATD2, TTC28, CYB561D2, NEFH, MRTFA, NMI, SYPL2, PLA2G4B, PSRC1, H2BC5, VAT1, EIF6, RABGAP1L, PLCL1, LIPA, VWA2, TSPAN9, RAPSN, ZFP1, RHBDL1, MKRN2OS, BDH2, WARS2, DHRS1, CBX8, HTR4, ADH1C, PMF1, RAB7A, ZFP82, CCT6A, HSD17B12, ERICH4, KLHL27, USP14, ADH1A, LMF1, NICN1, BIN3, ADRB1, CYBRD1, HOXC10, RAD9B, NAGLU, MED19, EYA3, ANK1, ZNF236, ITIH4, CBL, EPN2, NBPF3, ARPC2, RHCE, NUDT9, CLN6, SUSD2, TMEM161A, TPSB2, BORCS5, APOM, NEU3, NTN5, KBTBD4, GPX4, BEND7, FBXL22, POMZP3, RGL3, RAB5B, ZC3H13, TPH1, SYNRG, NT5C3A, SPATA7, OCEL1, FGFBP3, TIGD7, DNAJC24, PCMT1, CENPU, AAK1, JAML, RAC3, MTMR2, DDB2, BAMBI, TXNDC17, CALML4, FHIP1A, APOL6, SPPL3, HLA-DRA, NF1, RPRD2, RP1L1, TAP1, EPM2AIP1, SUOX, TYW5, PDCD6, MAP3K10, TEX9, CPLANE2, UBAP2, TMEM8B, NT5DC1, PRDM5, MRPL38, SNX19, ZMIZ2, USP34, TMEM150C, XRCC6, VPS11, CHMP3, ROGDI, LTBP3, PROCR, CCAR2, CPXM1, FARSA, EYA1, PITX1, EIF2AK4, RTN4RL2, SLC25A15, ZNF248, BLTP3A, DHRS11, GNB2, TMED4, ZNF385B, NDUFS1, PLTP, RFT1, BID, SETD1A, DDHD2, HAX1, NAA60, ZBTB46, POLI, LIG3, THAP3, DARS1, PLA2G15, KIAA1586, CYP21A2, GUCY1A1, SCAPER, TOB2, NPIPA5, AGT, SLC25A37, UPK3A, MYEOV, NUSAP1, ALG10B, ANKRD65, PEPD, TMEM258, ERAP1, PPDPF, LBHD1, SGTA, NAT14, ERAL1, SHKBP1, HOXD4, NUPR2, SLC68A1, HARS2, PTGES3, TCTA, MAN2C1, ULK3, DYNC1I2, ZNF554, BNIPL, B3GALT4, HEBP2, MARCHF2, KANK2, WASHC3, TMEM127, PHF20, PTPN22, HSPB7, UBE2I, MXRA8, SNRPC, ABCB9, TRABD, BCAR3, SOX8, GPAT2, EXOSC6, ARG2, HEMK1, TPD52, NSG2, IGFBP3, EDEM2, CYRIB, ARFGAP3, PPP1R3A, RPL7L1, PENK, MANF, SPATS2, CDC42SE1, LPIN3, RFC1, SYN2, STAM2, INKA1, TGFB1, RGS14, USP24, ADGRE2, AHSA1, ICA1L, ZNF235, LAYN, VAMP8, CD164, FBXO22, MSH6, MTIF3, MRPS21, VEGFB, NDUFA6, RABGAP1, GIMAP7, PPP1R13B, CEBPA, GGNBP2, DLAT, ZNF839, UBE2Z, CFAP70, LBH, CYB561D1, NEIL2, NFATC3, CATSPER2, STAT3, CTNNB1, OSCP1, ENTR1, PRR13, AMPD3, EFCAB5, SUCLA2, AP5B1, P2RX3, MEF2D, PIK3R1, ZNF165, RPL8, PPHLN1, DALRD3, PLEKHA1, NARS2, ZNF738, DAGLB, SLC9D1, IDI2, VKORC1, GSTM2, TMEM145, NUDT2, RTEL1, CDC16, CELSR2, CEP68, HOXC8, PCDH17, MYRF, EXOG, FRYL, DMTN, TIMCC, CDK5RAP3, C3orf18, NEK4, PREX1, GAK, MYLK2, ZBTB38, GAB2, TIMM8B, DUSP7, STK33, SRP19, FANCA, TCEA3, CDK11A, JMJD7-PLA2G4B, AKT2, ALPK3, TUBG2, SLC6A13, SLC30A4, HMGXB3, RSRC2, GBA2, AGAP5, TMEM106B, BBS1, ADCY4, WNT6, MYO5C, CNTNAP1, ZFAND2A, DNASE2, PPP1R1C, MAP2K6, DLG5, ZNG1A, KAT8, RHOC, PRPF6, SREBF1, CABLES2, QRICH1, HMGCR, SPAG7, SUPT3H, LYSMD1, COPZ2, ZNF589, TCF21, SLC2A4, COQ3, BMP7, SMARCD2, TOM1L2, CPNE1, TOMM7, SERPINF2, PTTG1IP, SLC39A13, NBEAL2, DUS2, BRD3OS, TMEM52, PHC1, IRF1, MIF, LOX, TAB1, SPX, TNFAIP6, TRIOBP, CWF19L1, DNAJC11, LRRC8C, POFUT4, SEC16A, TAF11, TRAK2, SLC44A2, TPM2, ADRA2B, NME6, TBX2, LMAN1, THAP9, IP6K2, TRMT61B, RNF10, SLC35D1, GNL3, TDRD1, HSPB9, DGCR2, NPC1, TMEM102, H4C8, GPRC5C, HOXB6, SH3PXD2B, FNBP4, FCGR2A, TRIP4, CNOT9, DEGS1, CENPS, CDC42BPA, FGF7, YPEL3, SMYD3, AHI1, SLC25A29, SRP54, BRICD5, ZDHHC19, PHACTR4, RILPL1, ASPSCR1, SNX31, EXOSC1, TTC19, MCC, ZMYND12, SEMA6C, PLEKHM1, COA8, ACVR1B, NOC3L, RSF1, MRAS, IRF5, RPS26, EEF1AKMT1, GPBP1L1, ACVR2A, GAPVD1, CARF, LSM14B, IPO8, LYZ, ATXN3, PIDD1, PPM1J, HGFAC, CYB5D2, COX14, CFAP61, RARS2, ATG16L1, CALR, MMP16, CROCC, GINM1, ADAM17, MCMBP, WDR1, NUP85, RRP12, TMEM129, FGR, C3orf38, MST1R, ZNF266, TAL1, ACTR3C, SOAT2, EIF4EBP3, TCEA2, CNIH4, IGHMBP2, MAGI3, HSD17B11, TPCN2, ADH5, FGFRL1, ASB16, MASTL, NRG4, KYAT3, PRRC2A, EIF2S1, FAM174B, FUBP1, TMCO6, CHMP2A, USP35, ZNF322, OGN, SPG7, ILRUN, C19orf47, TMEM184A, ZNF17, JAK2, SMIM17, SAE1, HACE1, DISP2, RETREG2, TRPM7, TAP2, NTHL1, MRPS35, ZC3H7B, MARK3, RASSF1, ANKRD36C, BCL7B, WNT8B, ANXA7, UBE2L3, ITPK1, CSK, MAP1LC3A, CCDC142, ZFP30, PRG2, ANGPTL2, HLA-DQB2, ANAPC4, DCXR, GSTM1, SLC28A2, PPP2R3C, MAP4K4, NANOS1, PSORS1C1, ABCB4, YWHAH, SIK3, PDE4C, GABARAP, ZDHHC6, TADA2A, TM6SF1, NT5C, SPPL2A, TMEM150A, SPATA33, LMAN2, CLCNKA, B3GAT1, POLR2L, POLK, NFATC1, MVK, LUZP1, PRIM1, NUDT6, PTPN11, AMPD1, GCK, ABLIM3, NPAT, ORC4, FAM219B, RBM6, YTHDC2, PELP1, FAM124B, PISD, CYTH1, MICA, YPEL4, RNF130, MICAL1, HLA-DQA1, AAMDC, BPTF, HLA-DQB1, ATRAID, KCNJ12, CGREF1, VAMP5, ENDOG, PHIP, CTSB, KHNYN, SDCCAG8, STARD10, ABHD5, GOLGB1, STEAP1B, GRAMD1A, DENND4C, PIH1D1, INTS4, FRAT2, SPDYE5, SERINC1, C8orf58, UCN2, XPO7, LAMB1, GSS, MAPKAPK5, FGD5, KRTAP5-9, METRN, DHX30, TMED5, ABCC8, TSKU, SLC22A5, SEPTIN9, LRRC45, HLA-DRB1, PLEKHN1, DNLZ, C6orf163, HSD3B7, TGOLN2, PABPC4, ATP8B3, HOXB4, TPSD1, PCCB, RPP25, ATP5IF1, FADS1, PRR15L, TLCD3B, ZNF491, MORF4L1, NUS1, TACC3, OR51E1, NDUFAF1, LMBR1L, SETD9, LAMC1, TRIM37, SEC16B, HSPA4, PDE5A, LACTB2, SEC23IP, GPIHBP1, SND1, GP1BA, ATP6V0A2, PDPR, MAPK15, RHD, LXN, PROCA1, NUBP1, DNAJA3, XPNPEP3, MPND, ZSCAN12, CCDC158, ATF1, ZCRB1, L3MBTL3, XKR9, UQCC3, JAZF1, LDHAL6B, NEGR1, RNF215, ZSWIM7, CAMK1D, WBP4, ZNF584, DGKQ, CBFB, CLEC18A, TMCC2, MKRN2, FAM234A, MAU2, DYNC1LI2, CBX1, ZNF821, RAB2A, MAST4, ADH1B, AP3M1, TMEM165, PM20D1, OLA1, GBE1, YARS1, C20orf203, CCDC66, APEH, GRIA1, ZNF517, RELT, NUDT14, FNDC5, ABHD8, RIT1, FILIP1, CLPTM1, MECR, NADSYN1, RECQL5, SGF29, UBXN2A, KANSL1, ATP5MK, MGMT, CTSH, AKIRIN1, IQCN, RAC1, ZNF100, SPIRE2, HOXB3, PTPN12, ARPC3, DIP2A, XPO5, CABLES1, ATP5MC1, SAAL1, SLC5A11, PSMD6, SCAI, TRIM27, SACS, SPIRE1, CCDC77, TLCD1, DLST, MAP1B, PCK2, RGS19, MAMSTR, SEC23A, HSPA1A, SWAP70, CRCP, DDX27, SCAMP5, BTBD8, ANKRD44, TRIP12, NDUFAF3, RETREG3, MAPT, MCF2L, DRC3, VPS16, FNBP1L, ID4, TIPARP, LARP1B, ZNF835, CCDC93, ACAT1, TNPO1, SNX13, EIF4G3, CTC1, H3C10, MDH2, CENPX, C16orf86, MGAT3, PCBD1, NMT1, TIE1, ALMS1, DIP2B, GDPD3, LIME1, HES4, PLD3, CCDC92, PILRA, SELENOI, RGS11, GSAP, FRS2, ANGEL1, SHMT1, MDK, MMP24OS, ZNF644, BRD3, PLCB1, PYGB, FGF2, PLEC, ISYNA1, CTNNAL1, THOP1, PSEN1, PSMG1, SLC25A22, C2orf42, GUSB, UBE2E3, NBN, LCAT, TM4SF19, PDXDC1, NPIPA1, CYP2R1, RPL13, TIMP4, RPL4, SMIM19, RFFL, DNMT3B, H1-7, GSK3B, ITGB6, PAPLN, CALM2, EIF2B2, STK38L, GNA11, NNT, SNX24, CEP43, HLA-DMA, RCBTB1, ARHGEF19, MTOR, STAT4, KCNH4, SEMA4G, FUZ, DNAJC13, AFG2A, CALCRL, RIOK3, YKT6, ZSCAN26, EEPD1, CEBPG, TOP3A, ALAD, WDR75, IPPK, ACP2, ANXA5, CCDC200, GNA12, KCTD9, FKRP, TCF19, SPC25, SLC35G6, GABBR1, PFKFB2, ECM2, SGCB, PPFIA2, SUGP1, SP5, HAGHL, ZNF471, PLCB2, CORO1C, LTBR, LRCH1, C11orf24, WDFY2, EXOSC5, MLH1, REPIN1, AXL, NLRC3, RPS6KA5, HLA-DRB5, SLC25A24, USP4, SLC22A4, RPS17, COG4, PDCD5, TMBIM1, PLEKHO2, OR51E2, ZZEF1, FTO, HOXD9, RPS18, SMARCAD1, LRRFIP2, SKA2, TMED6, YLPM1, PPP2R1B, SYNCRIP, UPB1, TAF9, FAM76B, AKTIP, RAD51C, DDX25, KHK, SULT1C2, ENTPD3, DDX51, MRPS16, PGS1, CDC26, SIRT3, ARHGAP19, NME9, FASN, ELP5, MACF1, ASAP3, PATJ, N4BP2L2, MPHOSPH9, ARL17A, DEXI, PDIA2, HOXC5, SENP7, AMHR2, SIX6, BAIAP2L2, VEGFC, ADAMTSL1, HIBADH, MTAP, KLRK1, SMCR8, CEP76, IRX1, PLA2G6, DUOX1, ZKSCAN8, CCND2, ARNT, ZCCHC4, ATP13A2, AP3B1, IK, ASAH2B, ZNF470, BEGAIN, C1QTNF4, DENND1A, SSPN, ALG10, THOC5, SSBP4, GFM1, KNTC1, CAND2, SEC31B, TRAF1, MXD3, RMI1, SEMA3C, TMEM167B, ZNF200, SGSM1, SEC11A, AHRR, ASCL1, INTS11, CBFA2T2, PANO1, GOSR2, FBLIM1, CFAP68, TSEN2, FEN1, SHANK3, SMIM38, MYO19, DCAF16, ZFAND4, PLXDC2, YWHAZ, UQCC1, HTT, UPF3A, GALNT4, LOC128966744, DPYSL4, ATP2A3, HLA-DQA2, ZNF605, LYLDT1, MED29, CDK5RAP1, FABP1, BAG5, GSTM3, GNMT, LATS1, NUDT13, CBLN3, DYNLT5, ADGRG6, C14orf39, CDC123, CRAT, SERPINC1, FTCDNL1, ITPKA, RAB22A, AMT, CNP, CD40, SHF, S1PR3, TP53I13, PRR16, BORCS7, PGAP3, TRIM65, MDM4, MTFP1, XRCC3, GPX1, PMM1, C12orf43, GMPS, FUT8, TSNAXIP1, GPR137B, ADAM10, EPHA2, DUSP14, RPN2, HOMER2, HYAL1, NDFIP1, MED24, XCR1, RRBP1, CDIP1, TRIM74, SLC26A6, NMB, FAM114A2, ALDH8A1, WASHC2C, ABO, MED23, LIPJ, LAT, GBA1, DET1, RNF141, NUDC, NCF1, CNTN2, EFEMP2, KGD4, NT5C3B, RARRES2, B3GNT8, CACNG1, ABCC5, PLCXD2, CERT1, TMED10, MFAP2, TSEN54, WWP1, UBA7, NUCKS1, TTI2, CENPH, CLDN23, PITX3, TMEM216, CPNE8, RGP1, WDR91, TLCD5, TSC2, DEF6, DLG4, SAXO1, COL6A2, GRINA, ACOT4, ACYP2, APOC1, CERS5, CTNNA1, MAX, MON1B, TRUB1, SULT1A2, CPTP, AMH, WHR1, SPTAN1, CIAO3, IMMT, PIGW, BBS2, CSF1, FCER2, ZNF507, DDX17, DFFA, NEURL2, NPEPPS, ANAPC5, RMDN3, RAB5C, PPP1CB, SLC66A3, DNAAF9, PIGL, CEP192, SIDT2, MALRD1, C10orf88, SLC2A11, SP1, CNPY3, HHIPL1, TAF4, ZNF276, C1GALT1, NDUFA2, PDHB, CINP, SLC75A1, ADORA2B, HAUS8, SCAMP3, ODF2, EFCAB8, PGBD1, LRRC37A2
